Source: Rummagene, which extracts columns of genes from supplementary tables. Genes are given as human symbols even where the study used another organism, and not in the table's order.

Genes (13): ATP1A3, GCH1, HPCA, PNKD, PRKRA, PRRT2, SGCE, SLC2A1, TAF1, TH, THAP1, TOR1A, TUBB4A
Column: awt138.nxml--Locus_Symbol
Caption: See **Table 7**  The major forms of heredodegenerative dystonia where a genetic cause has been identified, arranged by mode of inheritanceATN1IT-15JPH3FTLATXN2ATXN3ATXN7TBPATMVPS13AMultiple genesSLC30A10FUCA1FBX07GCDHSLC6A3ATP13A2NUP62ARSAC19orf12NPC1/NPC2PANK2PLA2G6PRKNHEXAATP7BTIMM8AHPRTTAF1PLP1MECP2WDR45ND1, ND4, ND6Mainly tRNA(lys) but others reported

Genes (13): ANO3, ATP1A3, GCH1, PNKD, PRKRA, PRRT2, SGCE, SLC2A1, TAF1, TH, THAP1, TOR1A, TUBB4A
Column: awt138.nxml--Gene_or_linkage_if_known

Genes (11): ANO3, CIZ1, GNAL, PRKRA, PRRT2, SGCE, SLC2A1, SPR, TH, THAP1, TUBB4A
Column: awt138.nxml--Unnamed_0

Genes (29): ARSA, ATM, ATN1, ATP13A2, ATP7B, ATXN2, ATXN3, ATXN7, C19orf12, FBXO7, FTL, FUCA1, GCDH, HEXA, HPRT1, JPH3, MECP2, NUP62, PANK2, PLA2G6, PLP1, PRKN, SLC30A10, SLC6A3, TAF1, TBP, TIMM8A, VPS13A, WDR45
Column: awt138.nxml--Gene

Paper: PMC3692036
